Paper: PMC9822106 (part 119 of 178)
Source: Rummagene, which extracts columns of genes from supplementary tables. Genes are given as human symbols even where the study used another organism, and not in the table's order.

Column: pcbi.1010761.s009.xlsx-Epi_GEMs-V4771
Genes (41): GATD3, DUOXA2, IL1B, ZBTB7B, CKAP2, FANCB, SLC35E2B, NKRF, ZNF776, XCL2, PAXBP1, DEPP1, RNF103, EPS8L1, NSG1, SPAG9, NOSTRIN, CLCN5, SF3A2, CCDC97, APMAP, OTUD5, CTSD, EDEM3, KPNA5, RGS2, TACSTD2, EMILIN1, FGFBP2, TMEM131L, GNGT2, IFI30, B3GNT5, MGP, LAMB2, GALNT2, TCF7L2, GBP3, SYTL2, SNAI2, CXCL13

Column: pcbi.1010761.s009.xlsx-Epi_GEMs-V4772
Genes (41): CEP78, REC8, EXOC8, ZBTB10, EEIG1, STC1, BOD1L1, CENPW, SCT, MTRFR, CCN1, FBXO38, PTGDS, CHRNE, RCBTB2, IL12RB1, ZBP1, DGKH, ARHGEF37, SLC22A15, DNASE1, PEX6, UBR4, PDE4D, ACSF3, HAMP, LYN, EPB42, SNIP1, RNASEK, RAB29, ZNF668, LAMC2, PRR4, CYB561D1, TIPE1, IGHMBP2, PRSS27, RRN3, C19orf47, AGAP9

Column: pcbi.1010761.s009.xlsx-Epi_GEMs-V4773
Genes (44): NRP1, THAP2, FAM13C, PIGN, GZF1, ARL17A, ZNF439, WDR6, PARP10, UQCC5, STXBP4, FBXO41, RABGAP1, SPARC, NR2C2, ZSWIM9, MMRN2, CSNK2A2, USP49, FEZ1, CCDC146, CCR6, PDE12, NPC1, LRBA, UVSSA, VAV1, NCALD, ACAD8, CARF, MAN2A2, F2RL3, SEC24A, SPATA6, COQ10A, COL5A3, TAF1A, ARL14EP, MX2, SLC20A1, PTGDS, GSTA1, PODXL, IRAG1

Column: pcbi.1010761.s009.xlsx-Epi_GEMs-V4774
Genes (43): MCM9, NBPF3, LMNB1, ZNF184, PIGR, COXFA4L2, ASNS, FOXK2, LYRM7, ZNF383, COG2, CPNE5, PPP1R3B, STC2, SBNO2, CSF1, GPR171, SEMA6B, PRPF3, TIGD1, NR2C1, CYTH3, PPP3R1, BCLAF3, RAD51B, SGSM2, TRPS1, RPAP2, RUBCN, CPT1A, CCNA2, TANGO2, ZBTB48, CDK11B, ATP9B, TSPAN5, KPNA5, ACAD8, ZNF570, ADGRE2, THAP5, ZNF431, SETD1A

Column: pcbi.1010761.s009.xlsx-Epi_GEMs-V4775
Genes (48): CD68, BBS2, IL24, BPIFB1, TRAF1, KLHL2, PPP1R14A, FBLN7, UNKL, KLHL15, C6orf136, D2HGDH, FLVCR2, SPIN2B, ZNF77, EIF2AK3, ZNF841, NOMO3, KRT15, CD27, EDEM3, RGS16, ZNF354B, NKG7, TIMP1, FGFR1, SEMA3B, N4BP3, MAL, FASLG, ANAPC1, GIMAP7, TRMT13, ITIH5, KDM3B, UBASH3A, PMEPA1, H2AC6, GNG4, AKNA, MAP9, FBF1, FAM8A1, NAIF1, WDR82, SORD, PFKFB3, SETDB2

Column: pcbi.1010761.s009.xlsx-Epi_GEMs-V4776
Genes (42): ZMYM6, ZRANB1, CRTC1, EPCIP, PGGHG, ATXN2, FNIP2, CEP250, SBNO2, NUP43, NUDT19, KCNQ1, THBD, UBA1, UGGT1, OLR1, ZBED5, PAQR7, TNFSF13B, FAM193A, SH3YL1, FAM117B, DUSP1, STARD9, MMP19, ABCA4, RP2, KCNE4, LACTB, BCL11A, TSHZ3, ZSCAN16, LRRC37B, SYNGAP1, PDGFA, ZNF721, CNFN, LILRB4, TXNDC16, UBOX5, FAM76B, PRSS22

Column: pcbi.1010761.s009.xlsx-Epi_GEMs-V4777
Genes (44): CSF2RB, RALGAPA2, N4BP1, SAP30, BAHD1, PGBD4, MROH8, GMEB2, BLTP3B, TTYH3, SWAP70, C10orf95, CPEB4, ERAP1, RRP12, DNAJC5, TLR1, EPHX2, SLC16A6, ZNF563, OMA1, MCRIP2, ADIRF, SNAPC1, PYGO2, ZNF675, FBXO42, NRP1, ZSCAN26, GPD2, CD1A, COL9A3, SMOX, MTHFR, FCRL1, CKAP4, ZMYM5, CYB561D2, SYNPO2, CRLF3, ABCB7, NOL4L, ZNF678, ZNF780A

Column: pcbi.1010761.s009.xlsx-Epi_GEMs-V4778
Genes (41): HDAC10, DXO, ZNF248, ATXN7L1, TMTC2, PYHIN1, NUP58, DAPK1, TCIM, XBP1, PRSS23, CXCL3, HS3ST3B1, IL36G, LIPT1, MPPE1, GPM6B, HSPB8, PHC1, CEMIP2, RIC3, RPL7, SPTSSB, COP1, ZNF551, SMIM43, MVB12B, METTL17, RPRD2, PROB1, SDE2, PRDM1, CAPN12, KDM3A, ZNF77, LAMA4, ZNF569, BCL3, MATK, NR2F1, ITK

Column: pcbi.1010761.s009.xlsx-Epi_GEMs-V4779
Genes (39): POLL, ERN1, SNCA, CKS2, BAG3, PIM2, ZNF783, MCM3, SYNM, VPS33B, CYP1B1, CD300C, STEAP2, ABCA7, ITGA10, CLCA2, OLIG1, S100P, POGK, ARHGEF26, CCDC82, MAVS, RBKS, ALDH1A3, HAS2, BRWD3, NISCH, MX2, KCNJ2, TRPM2, P2RX7, PIK3C3, MAPK11, IL33R, CRISPLD2, SLF1, PIK3C2A, TGM2, SLC2A1

Column: pcbi.1010761.s009.xlsx-Epi_GEMs-V4780
Genes (42): CES2, TBC1D31, CPAMD8, THRA, ALDH1A3, C17orf67, IL3RA, APOLD1, CAPG, CUL2, ZNF747, ZNF281, CEBPD, ATP9B, LCE3D, ATP1A3, LRRC28, SYNE3, MXRA5, H2AC25, FBXL4, DKK1, TCEANC, IL6R, PITX1, ZNF395, CTSB, SPIB, WDFY1, AP4S1, GGT5, SMPDL3A, BEX2, IDO1, DNAJB4, CYTH3, FAM24B, CXorf38, TMCC1, ZBTB25, SULT1A1, BAHD1

Column: pcbi.1010761.s009.xlsx-Epi_GEMs-V4781
Genes (44): STX16, TMEM244, KICS2, S1PR3, PPM1D, MAML1, FBXL4, MAOB, DUSP10, BBS9, IGF2, ULK4, CFL2, ZNF517, CSNK2A2, POU2F1, SGF29, PCNX4, ECE1, ZNF331, ENPEP, ABCA1, LPAR2, GATAD1, EFEMP1, EDEM3, LDB2, PPP1R3F, ZFP90, PRPS1, IL6R, DCLRE1C, CLEC16A, ENO2, NPRL2, POU3F1, SEMA6A, EMILIN2, LAIR1, KPNA2, STEAP2, MAFF, VPS13A, CLEC7A

Column: pcbi.1010761.s009.xlsx-Epi_GEMs-V4782
Genes (42): FNDC3A, CBL, COA6, GPRIN3, SLC36A1, LYAR, ETV3, TOB2, SIMC1, C17orf67, PCYT2, ZNF91, ADTRP, CDC14A, PDGFA, PNP, SCT, ANTXR2, HSPA1B, MMEL1, CD300LB, SLAMF7, CD69, KLHDC4, DOCK9, TRIM46, CD1C, TMEM245, ZNF414, ZNF264, MAST3, CD177, TMEM255B, SP4, SAMSN1, CTSO, PPP1R14A, CLEC10A, MCTP1, ACSF3, SLC43A1, ZSWIM4

Column: pcbi.1010761.s009.xlsx-Epi_GEMs-V4783
Genes (41): NLRC5, OGT, NOTCH1, PECAM1, SENP1, SYCE1L, SH3BP2, MARF1, SCLT1, ZNF16, MCTP1, TRPS1, MVB12B, MED23, TPK1, PPP1R21, BCL6, SUGCT, SOX4, FBXO31, CEACAM6, VAV1, RTKN2, KLHL20, ZNF155, ZNF761, ACBD4, MEF2C, CCDC97, PLBD1, CMPK2, THEM4, ARHGAP18, ZBTB26, KRT80, MRPL38, FCRL6, LTO1, JUN, N4BP3, SPOCK2

Column: pcbi.1010761.s009.xlsx-Epi_GEMs-V4784
Genes (44): IL13RA2, GRB10, GCC1, RAB24, SPIN4, CCDC142, HELLS, THAP6, PRPS1, CUL5, ITFG1, CATSPER2, NBEAL2, ADCY7, SERPINB4, DGLUCY, LPCAT4, AGL, TCF20, CMPK2, ZNF43, TMED8, SLC45A3, HSPBAP1, PATL2, GAS6, CNTRL, MPZL3, DHRS3, ZMIZ1, HSDL1, PRXL2A, TPRN, SPRY1, ACAD8, PRDM8, ANKRD28, MYLK, MBNL3, HSPA1B, RGS9, ADCY4, ABLIM1, DOP1A

Column: pcbi.1010761.s009.xlsx-Epi_GEMs-V4785
Genes (43): CD96, ZFP30, ZBED5, MIA2, PLEKHG2, FAM13C, GABBR1, CDC14A, ZNF383, S1PR3, MRPL10, ZSCAN18, TCIM, HS3ST1, TGM2, LTC4S, MORC3, CCL4L2, BORCS5, TMEM192, ZNF765, CRTC2, POSTN, IFT38, NEK5, BAZ2B, ZNF821, FAR2, ZNF600, GNA15, APOBEC3G, RAD17, CAPN3, ATP9B, SAMD4A, PERP, CTSG, IL6, DNAH1, ACKR3, PILRA, FN1, NLK

Column: pcbi.1010761.s009.xlsx-Epi_GEMs-V4786
Genes (40): TCEANC, CCL11, ZNF551, APBA2, DOCK5, RALGAPA2, CRYAB, ADM5, SLC7A7, SLPI, CCNB2, NMUR1, CEP170, PXK, POU2AF1, NCF1, RAB11FIP4, CD209, MCM7, NIBAN1, MARCO, PLAT, GTPBP10, VCL, SEMA6A, AGFG2, CD1E, TNFSF14, DMXL1, ABCG1, TNRC6C, ACOT7, MTHFSD, ZC3H12D, PDPR, EMSY, GIMAP8, C1orf21, CENPW, FXYD1

Column: pcbi.1010761.s009.xlsx-Epi_GEMs-V4787
Genes (43): PILRB, SYNJ1, HACD4, SIGLEC10, IPO8, CCDC180, ZNF792, IRS2, RASSF4, MAPDA, IQSEC1, FOXO1, NEU3, ZNF121, GIPR, SSH1, SUSD1, E2F3, SH2D2A, CTBP2, TMEM116, SCT, PRKAR2A, TTC12, ACAP3, UNK, NR2C1, CARNS1, TBXAS1, KDM2A, JUP, DGKD, PODXL, ATP6V1E2, FCER2, MED23, ZNF597, PHLPP2, LMBRD2, GTPBP10, FAM228B, MATN2, SIRPG

Column: pcbi.1010761.s009.xlsx-Epi_GEMs-V4788
Genes (44): STEAP2, TENT4A, YPEL4, SLC2A13, ARMC2, AP3M2, HHEX, TTC38, ZNF544, CACNA1A, CLU, CCL5, TRIB1, TRIM73, GPR155, EPS8, LOXL2, TSPAN7, CAPG, SPOCK2, CD300LF, LCN2, TRIM21, SFRP2, ELAPOR1, SUN1, PITPNM1, PECR, ACTB, AGO2, HELB, DYRK1B, HLX, YJU2B, DLL4, RBM45, ZNF75D, NFIL3, FBXW8, STN1, ERCC6L2, GPRIN3, OXNAD1, ZNF500

Column: pcbi.1010761.s009.xlsx-Epi_GEMs-V4789
Genes (40): WWP2, RIPK3, PFN2, H1-4, NUP43, ZSWIM1, PPIAL4G, ZNF28, AP4B1, CHI3L1, KIR2DL4, ST8SIA1, FBXO48, NIBAN1, DYRK2, ZNF264, XPA, LAT2, CCDC9, RPS6KA4, GPR141, ZMYM5, C5orf63, S100A13, VWA5A, MR1, MAGEH1, KLHL8, KIF5C, RBL1, SERPINI1, DTX3L, DRAXIN, NUDT16, NTS, ICOSLG, FOXN2, NDRG1, PLEKHG3, KLHL20

Column: pcbi.1010761.s009.xlsx-Epi_GEMs-V4790
Genes (44): ATP2B4, TOP3A, BORCS6, SMIM43, PROX1, RASGEF1B, SELP, RGS4, STATH, CD79A, GZMM, FBLN2, SLCO4A1, C19orf38, PDPR, SLC30A4, CATSPERG, CDK1, PLXND1, CEBPA, RCN3, PRR5L, SLC38A7, BAMBI, IFIT1, CADM1, MME, MMP19, RFLNB, TANGO6, ZNF211, PLEKHG2, CYSRT1, XRRA1, PTGES, SBSN, MEX3C, PRPF3, PPM1K, SNX18, TUBA1C, GTF2H2, STARD9, PELI3

Column: pcbi.1010761.s009.xlsx-Epi_GEMs-V4791
Genes (47): ZBTB18, NAA16, BRICD5, A2M, ZFYVE26, AZGP1, EDN2, DMXL1, ZNF516, LSM14B, SRPX, GNS, RFFL, SLC16A3, ZNF879, MAOB, GPRIN3, ZNF707, FKBP11, BDKRB2, ZNF808, RBM41, CNOT9, ST6GALNAC6, FBXW7, ASRGL1, CNNM2, IFIT3, ZMIZ1, HPS4, UBE2V1, KIR3DL1, CPLX1, BTN3A1, PIK3C2B, GRB10, IL21R, OLFML2A, TNFAIP3, CYP2R1, S100A7, NBEAL2, KCTD18, USF1, VCPIP1, GNLY, TIMP1

Column: pcbi.1010761.s009.xlsx-Epi_GEMs-V4792
Genes (41): OXNAD1, BKGD, CASP10, DDX51, WDR59, PRSS23, CACNA2D3, DDHD2, LY96, PTPRG, KRT18, PCED1A, TYROBP, CCR1, COLGALT2, DNAJB4, TSGA10, AMTN, MAPK8IP3, NDRG2, SLC25A35, TBC1D10B, DIPK2A, COL5A3, ARL8A, ODAPH, NKG7, LDLRAP1, BEND7, OMA1, LILRB3, LYG2, AQP1, KIAA0930, NLRC5, ADAMTS1, IL9R, EPB41L3, APOBEC3F, LIM2, STIM1

Column: pcbi.1010761.s009.xlsx-Epi_GEMs-V4793
Genes (44): ETV6, ABCB10, IGFBP6, MYBL1, DIPK2B, ATOSA, EPHX2, TNNT3, NAGA, CTDP1, TDRD9, ZNF304, EMSY, FNIP2, MAN1A1, ZNF684, DCAF1, PHF12, SRF, ATF5, LPCAT1, CIMIP2B, GDF11, LSM14B, RPAP2, BLNK, CATSPERG, TRAF6, TCEAL9, SEMA3A, ZNF80, WDR48, GPRC5A, HBA2, MMP13, ATP8B4, MYL9, AGAP9, IGHMBP2, CREB5, PUS10, SOS1, HES1, BIRC3

Column: pcbi.1010761.s009.xlsx-Epi_GEMs-V4794
Genes (48): CYB5D1, JMJD6, NAMPT, TYW1B, LRFN1, TNF, PATZ1, SLC39A10, ZNF264, PPP1R21, ABHD15, ZNF677, ALDH3B1, METTL15, PREX1, MS4A1, NFKBID, SZT2, IGFBP7, PABPC1L, NOTCH1, ZNF595, FRY, EGFL7, FADS3, SETD6, ZNF785, USP7, BRAF, SGTB, HNMT, SPRR2D, ZC3H7A, RUBCNL, ZBTB20, OXR1, FBRSL1, MID1IP1, TMEM88, KMT2C, TRIQK, JDP2, GSTM3, CLEC11A, PTCH1, IGFBP3, EMB, COL7A1

Column: pcbi.1010761.s009.xlsx-Epi_GEMs-V4795
Genes (46): BTBD9, VCL, PPOX, ALDH5A1, ZBTB25, RFESD, HIVEP2, CNOT10, ADCK1, IL6, SELL, DPF3, IFITM10, ZNF875, ACBD4, OAS1, PPM1L, PDPN, PAPOLG, SENP1, RAD17, KIF3A, ANKRD13A, FHIP1B, QRSL1, TUBB, DZIP3, ITK, RNASE6, BIRC5, ARHGAP27, PKIB, RNF41, CCDC7, ASXL1, CEBPD, ZNF280C, LRRC37B, ASGR1, UPF3B, OAF, MS4A7, ZNF692, GRIPAP1, DNASE1, ABHD13

Column: pcbi.1010761.s009.xlsx-Epi_GEMs-V4796
Genes (41): ETV2, MYO6, UBXN11, USP28, ZNF721, HIVEP2, ZNF577, CD8B, SCPEP1, RPS6KA5, HSPBAP1, RGPD5, BCAT1, ADAMDEC1, DMKN, RALGPS2, ACCS, STAT5A, PADI4, KRT86, PBX4, FCRL6, AKAP5, RAMP2, TCTA, TMTC1, FAM117B, RPAP1, C19orf33, PARP16, CLDND2, MACIR, IDO1, RFESD, TOP3B, GMCL1, EXTL3, ACSS2, SFRP1, FAM174B, RPA4

Column: pcbi.1010761.s009.xlsx-Epi_GEMs-V4797
Genes (42): SS18L1, EPS8, TNFRSF25, COL5A3, SLC6A14, RAB27B, GIMAP5, CRABP1, DZIP3, CORO1C, B4GALT5, MMP13, SPATA2L, SERINC5, TET3, ZNF502, ABAT, KRT86, CPQ, GAS6, OXSR1, BTBD9, CCL11, TWIST2, MCM9, TP53INP1, KLHDC4, CPEB4, SIK3, MAN2B2, SERPING1, MTHFR, H2AZ1, ADM5, GABRP, ACAT1, VPS53, HEATR1, SGF29, MCM5, ADAT2, TRPV2

Column: pcbi.1010761.s009.xlsx-Epi_GEMs-V4798
Genes (43): FBXO38, EPAS1, SDS, ZFYVE16, ECHDC2, ZNF692, ATF1, ARL17B, SPNS2, NEK4, GBP5, RINL, MAP3K7CL, ABL2, ZNF566, TNNI2, CFB, IL21R, PAFAH2, PPP3CB, SOCS3, CLK2, FSTL1, SAP30, CLEC16A, KRT6B, CSF2RA, MAP1LC3B2, AMPD3, P2RY10, PM20D2, SMURF2, TCHP, ARB2A, HDAC7, PUM1, PSME4, PHLPP2, TINAGL1, MIGA1, RPS29, SELE, CD8A

Column: pcbi.1010761.s009.xlsx-Epi_GEMs-V4799
Genes (45): ZBTB39, SEMA3B, ZNF407, PTGER2, ZNF862, HLX, TUBGCP6, ST3GAL1, FOXP3, COL8A1, DNAAF1, CIC, TMIGD2, RAB31, HIC2, TAS2R14, TAMALIN, MZB1, ACSF3, PLB1, SPRR2G, HES4, ATP11A, MEX3C, PHF12, KIF20B, TCHP, RRAGB, PATL2, CEP162, STK38, SH2D3C, C11orf96, PROCA1, RSKR, OTUD3, SNN, RRAGD, NRF1, GNB5, CAMK1, AEBP1, SAMD4B, LGALS3, SMIM1

Column: pcbi.1010761.s009.xlsx-Epi_GEMs-V4800
Genes (41): SETD1A, CCN1, ZNF597, PKIG, SIRPB1, ZNF587B, PLEKHH2, DGCR2, DAB2, ZSWIM1, COL13A1, CD1E, CD247, CPNE8, NXPE3, GTF2IRD2B, MUC16, CSF2RB, TEP1, POU5F2, EDRF1, H2AC20, SH2D3C, MATN2, CBX7, CAVIN1, GPC3, ARMCX5, ZFAND4, ERN1, MMRN1, PRICKLE4, APOA1, PRSS57, DHRS9, SOS2, HSPB8, CD74, PLB1, NPW, SIDT1

Column: pcbi.1010761.s009.xlsx-Epi_GEMs-V4801
Genes (46): QRSL1, SLC23A2, LAMA4, ZNF43, ATXN2L, SEMA7A, MEMO1, TGFA, AHCYL2, PAXIP1, GBA2, CPT1A, REV3L, IL12RB2, ZAP70, ZNF318, KIAA0040, XAB2, CXCL11, GADD45B, LIMD1, LRBA, TAF4, FUT4, PPM1L, ARHGAP11B, TPPP3, SFXN3, COL10A1, IRAK2, TAS2R4, PRDM8, IL4I1, EXOG, SUGCT, CD180, NOL10, CHIT1, RELCH, CCP110, ZNF329, TNS2, FCGBP, CAMK4, IL33, ANGPTL4

Column: pcbi.1010761.s009.xlsx-Epi_GEMs-V4802
Genes (43): TMEM143, NUSAP1, MAGEH1, RINL, ICAM1, ZCCHC2, LENG1, IDNK, ZAP70, AGAP4, CKAP2, PRRT3, RND1, AP3M1, PKIB, PCSK1N, NEMP2, AMFR, GPHRB, EDEM1, FAM184A, KSR1, MAP3K5, BASP1, LRCOL1, ZBTB33, SELENOM, CCL4L2, ZBTB41, DNMT3A, COQ7, ROBO4, MBD5, NXPE3, TGFA, ARHGAP26, S100PBP, ZCCHC8, DENND10, ARHGAP24, AUTS2, CALD1, USP51

Column: pcbi.1010761.s009.xlsx-Epi_GEMs-V4803
Genes (37): RIC8B, TFPI2, PI3, NPW, SLCO2A1, PELI3, RABL2B, SH3TC1, SH2D2A, KAT8, DUSP4, KLRC1, H4C5, DTX3L, TRIM5, ERCC6, CCDC152, UPP1, GCLC, LMTK1, NR4A3, AMFR, ARMC5, MCPH1, NBPF14, NUP43, BTAF1, BEND7, CRTC1, TBX21, LMNA, BRAF, MSLN, FBXL3, LRIG2, MDFIC, YTHDF1

Column: pcbi.1010761.s009.xlsx-Epi_GEMs-V4804
Genes (42): ARMC2, TTC38, APLNR, ZNF333, NAPEPLD, CCDC146, SLCO2A1, VPS13B, NBPF14, RDH13, CEBPD, RREB1, TINAGL1, ATF2, EBLN2, KCNMA1, SH2D3C, DEPDC5, ZNRF1, NOL12, STK26, CDK1, SETBP1, PAQR7, NINJ2, LHFPL6, SENP7, DLEU7, FSCN1, FHIT, PYGL, ABHD5, BRSK1, GAS1, HSF4, LYL1, CD14, SMAD7, CA5B, SLC38A10, PLK2, TNNT3

Column: pcbi.1010761.s009.xlsx-Epi_GEMs-V4805
Genes (41): CFL2, ZNF101, ZBTB16, MDFIC, PFKFB4, ARAP3, ZEB1, HIRA, DAPK2, APC, MGP, SLC9A9, SENP5, ADM5, ETV1, TRANK1, TMEM161B, ZNF514, ZNF417, ZNF551, ZNF597, AKAP12, CBFA2T3, GMFB, NOL9, DEPDC5, NKRF, EHBP1L1, POU5F2, PLK1, ZNF738, RAB20, ATP6V0A1, LYRM7, SPATA13, STN1, N4BP1, FN1, BCL2A1, GMEB1, MYLIP

Column: pcbi.1010761.s009.xlsx-Epi_GEMs-V4806
Genes (42): GKAP1, GRAP, MLLT6, MT1F, OCLN, ZNF510, ASB2, TSPYL4, RNASEK, HAMP, ABCA1, HNRNPLL, S100A6, RASSF2, ORAI2, SIMC1, MBNL3, NAAA, LHFPL6, BCL11A, TCN2, MYL5, CD8B, SMAGP, PDE12, PHF7, ANKRD17, PIK3CA, POLH, IL1RAP, ZNF784, AMPD2, CD247, TMCC1, SH2D1B, TUBGCP5, CTSW, FMNL3, LZTR1, ZNF680, MAP3K10, ZNF44

Column: pcbi.1010761.s009.xlsx-Epi_GEMs-V4807
Genes (44): RPUSD2, NLRP1, OSGEPL1, MTM1, MCRIP2, LTB, ENC1, RAB8B, HOXB4, ITFG2, CADM1, SLC11A1, ENTPD4, INPP5B, RETREG1, RCAN1, PLA2G6, FAM110D, USP4, ADGRE2, ZNF136, DUSP28, SLK, ARHGEF11, GTPBP2, PLPP3, TOR1AIP2, GSR, IL1A, CTSW, ZNF7, CRTAM, S100PBP, ATP9B, IRGQ, JCHAIN, ARMCX4, WDR37, COX7A1, NFKBIA, MPV17L, F2RL3, ZNF200, SIT1

Column: pcbi.1010761.s009.xlsx-Epi_GEMs-V4808
Genes (42): FCHO1, PHF7, SLC10A7, RELT, KCNK6, SLC2A3, ZXDC, XRCC4, GOLGA8Q, ITM2C, SLC6A16, PPM1K, PLCE1, PXK, WDR48, SMURF2, TRAF5, CLDND2, LAMP3, GPR146, UBE3D, ARHGAP24, PLAC8, ZBTB18, SLF2, UBXN11, CSKMT, LY75, MMP1, C3orf62, BRF1, YPEL2, PDZK1IP1, ANKRD35, KDM6A, TLR5, CD160, NPC2, PRRT2, TCTA, FEZ1, GFI1

Column: pcbi.1010761.s009.xlsx-Epi_GEMs-V4809
Genes (47): COL6A3, SRGAP2B, LMBR1L, ZBTB49, HEG1, CST1, ITGA4, ZFAND4, CCNB1, CACNB1, LGALS7, SPRTN, BTN3A1, SLC38A10, PCNX2, ZNF814, DUSP4, ACRBP, ARL4A, AP3M1, USP4, ZNF284, WIPF3, CEMIP2, AP1S3, GSPT2, SMAD3, SFXN5, TMEM164, TRAF3, IL2, ST6GAL1, DHX58, CXCL2, ZNF879, APOLD1, HDAC9, DSG3, PRKCE, SOSTDC1, SPEN, ZBTB39, MAML3, UPF3B, TBC1D2B, CEP290, ZNF266

Column: pcbi.1010761.s009.xlsx-Epi_GEMs-V4810
Genes (43): CPE, KLK11, RCBTB1, DKK1, SLC7A11, RABL2B, MSMP, PIP5K1B, ZNF841, SPARCL1, CCL5, GPR34, PCIF1, GOLPH3, SMAD7, JADE2, NEMP2, MOB1B, FAM117A, CBFA2T2, LYG2, OSBPL7, CCDC71L, WDR59, ASNSD1, MPP1, BATF3, SMPD3, STAT2, C12orf75, NHERF2, SPRR2A, TMEM40, CLCN5, CCDC180, PAFAH2, PHACTR1, BCAS1, SPRR3, SLC16A13, ABHD15, XPO1, LTB4R

Column: pcbi.1010761.s009.xlsx-Epi_GEMs-V4811
Genes (44): FAM76A, MPPE1, AOC1, AQP1, TBC1D10B, FCRL3, SERP2, FIZ1, FBXL4, VSIG4, SULT1A1, SERPINB3, PILRA, RGS16, NAALADL1, PCBP3, ZNF141, CCSAP, ZBTB26, LDB2, ACTL8, SIGLEC1, TACC3, BTG2, CAPN10, CLOCK, KLRF1, ANKH, ZNF282, ANO9, GPR146, MRGPRF, PTX3, CD93, WDR6, CAPS, TMEM131, TMEM181, PATL2, DCAKD, SLC25A42, TTC39B, CEBPB, LTB4R

Column: pcbi.1010761.s009.xlsx-Epi_GEMs-V4812
Genes (45): LIPA, ARMH3, CDKN3, CFB, NPIPA1, KAT6A, SRRT, NRAS, LPAR2, LCAT, NPIPB15, PIK3R1, CENATAC, NFATC2, RHBDD1, GNS, TMPRSS6, TDP1, SMARCD3, GPX1, TGFB3, ADAMDEC1, TNFRSF1B, TOP3B, TDRD3, DKK3, CATSPER2, UCN, RGPD5, KIF22, DUSP1, COL19A1, POU5F2, MYO5A, ZEB1, GPR141, UAP1, AJM1, TUBB4B, ZNF14, CCL20, CAPRIN2, PPP6R3, CASP10, PPIP5K2

Column: pcbi.1010761.s009.xlsx-Epi_GEMs-V4813
Genes (44): ATP13A2, CASP10, GZMH, RUNX2, HBA1, SOCS5, C18orf32, NRP2, ARHGAP24, C2CD4B, C16orf54, TMEM116, COL18A1, ENTPD4, SLC7A11, LGALS7, GJA4, IRAG2, TMEM156, TMED5, LGALS1, ITGB2, RIMKLB, LRRN3, GDAP2, STAM, NSUN6, RB1, CCL7, TBC1D19, PIK3R1, FAM8A1, ZNF487, ARMH3, EXD3, SAMD4A, CCNB1, IL11RA, ATP2A3, ZNF74, SGSM2, GSTA1, DCAF16, TMEM86B

Column: pcbi.1010761.s009.xlsx-Epi_GEMs-V4814
Genes (40): ZNF879, SMPD1, PDK4, BCOR, SACM1L, PID1, SCAPER, RSKR, ZNF407, ZNF484, SNX9, SETD1A, P2RY14, MEOX1, ATG16L1, GGT1, TMEM273, CHD7, AP4E1, VAMP4, BDKRB2, KSR1, CYRIA, PLIN2, ING3, NPAT, SHROOM1, KYAT1, TSPAN1, HAMP, MAST4, GPHRB, ING1, SLC25A30, ZNF570, AKR1C3, SRPX, EEIG2, TTC31, WIPF3

Column: pcbi.1010761.s009.xlsx-Epi_GEMs-V4815
Genes (36): TRRAP, CCDC80, UBXN2B, CDK11A, TTC21B, ACSF3, ABHD3, SLC16A13, INAFM2, SH2B2, VWA1, KCNMA1, CLASRP, RPS6KC1, RGS3, EPHA1, IKBKE, MADD, OMA1, SLC9A8, KRT17, ITPR1, CLDN10, GHRL, SLC25A45, SPTLC2, ID1, TSHZ2, RAD51B, PBX4, PIGN, NAA40, FBF1, LYPD2, SENP7, LRIF1

Column: pcbi.1010761.s009.xlsx-Epi_GEMs-V4816
Genes (40): SYT5, DEFB1, NPIPB4, CLCA2, LAMC1, SLCO2A1, IPO8, NOCT, PRMT9, ATP1B3, RPA4, ZNF329, ADCY7, UVSSA, S100A4, TGFBRAP1, JAML, BLM, LY9, SMAD7, SLC27A3, KIR3DL2, IFIT5, RIC8B, SLC26A11, CUL4A, ENPP4, IGFLR1, AKAP10, CST7, MTMR6, CPNE8, FLCN, ZNF786, SULT1A1, CLDND2, MCEMP1, FAM174B, ZNF292, PABIR3

Column: pcbi.1010761.s009.xlsx-Epi_GEMs-V4817
Genes (43): NSF, SMNDC1, INTS1, UVSSA, SEMA6A, HYCC2, MUC1, HSPBAP1, MMP11, FAM76B, ARAP2, ZNF785, GABPA, SYTL3, ALDOC, MPZL3, SYNM, SF3A1, PDPN, SMAD9, KLHL6, EBLN2, AMZ1, POU2F2, LYNX1, MMD, ETFBKMT, AP3M2, LYRM9, ZNF124, SMAD4, RMDN2, FANK1, MAP3K5, MAPK8IP3, ZNF431, HERC5, METRNL, ANKS1B, SEC31B, NCF2, KRT13, ZAP70

Column: pcbi.1010761.s009.xlsx-Epi_GEMs-V4818
Genes (44): ZNF587B, FOXO4, LCN2, ENHO, RPGR, LGMN, APOBEC3D, TFR2, CDKN2A, ELMOD3, TIE1, BORCS5, SLC36A4, SERPINE2, STAT5A, ARSG, CCSAP, NLRP1, MFGE8, P2RY10, ACTR3B, ZNF280D, CDK5R1, VPS13D, SMAD9, PLEKHA2, FTH1, USP21, NUP58, ZNF841, TOM1, XCL2, SETD1B, PKIB, PMP22, KIR2DL1, TMEM255B, LY75, ADIRF, TGFA, STIM1, MTERF1, PUS10, ARHGAP12

Column: pcbi.1010761.s009.xlsx-Epi_GEMs-V4819
Genes (43): CNKSR3, ANKH, LCORL, SERP2, WNT10A, ZNF562, SLCO3A1, SOS2, TFPI2, SLC45A3, ATG7, RAMP1, METTL15, GPM6B, S1PR1, SOAT1, INPP5K, DSC2, CCDC144A, ZNF141, MATK, SLC9A6, ZNF865, HPS3, ITGAX, PHACTR1, TNFRSF10A, LAMB2, PCYT2, TVP23C, SLC25A20, GOLGA8A, ZNF155, CYP1B1, SLC25A40, ZSCAN25, MALL, CXCL6, OTUD3, PTGS1, NACC2, CLASP1, PLIN2

Column: pcbi.1010761.s009.xlsx-Epi_GEMs-V4820
Genes (44): ALPK1, GK, STAT6, PAGE2, KLHL6, FRY, SLC2A1, AGR2, TCEANC2, ZNF101, NOL4L, SIK3, ZC3H6, PIK3C2B, MUC4, SYNPO2, CACNB1, AP3S2, SIRPA, PRR5L, ZNF18, GALNT7, JADE1, ZNF398, LRP1, NOXA1, C19orf47, PPM1L, USP9Y, RIC8B, IL32, UGDH, PROSER3, C2CD2L, IST1, CEP290, SIRT1, ACTR3B, HHAT, GSDMB, CALCRL, IL1B, LYRM1, JHY

Column: pcbi.1010761.s009.xlsx-Epi_GEMs-V4821
Genes (41): ZC3H12D, C1orf21, HTRA1, BATF3, PRR5L, MSL2, ADAM12, CLEC10A, C2orf76, THEMIS, LLGL2, KCNK6, PLCB1, RAB31, ALG13, ANK3, DAPK2, CCL22, GCNT1, DYRK1B, CIC, SPMIP4, JAG2, TSLIG3C, MMS22L, PGAP6, PHACTR1, GMPR, GIMAP5, SHISAL2A, WDR54, NTNG2, NCR1, SRGAP3, FBXL4, POLG, SLC35E2B, ATP7A, LIMD1, EOMES, FGR

Column: pcbi.1010761.s009.xlsx-Epi_GEMs-V4822
Genes (41): ACADSB, ASXL2, MAFB, ZNF891, FBXL4, BACH1, SDC2, TCP11L2, CBLL1, LRRC7, NUAK2, TRIM66, IGF2, ZSCAN16, EFNA1, NUMA1, CCSAP, MCPH1, LIPT1, CXADR, LY6G5C, FAM13C, TBCCD1, GNA15, ZBTB2, FBXL20, COL1A1, INHBA, ABCD2, LEPR, ZC2HC1C, AKAP7, GRN, PIDD1, FRMD8, CD6, HPGDS, RHBDF2, DGLUCY, TAF3, BRPF3

Column: pcbi.1010761.s009.xlsx-Epi_GEMs-V4823
Genes (40): TXNDC16, NRG1, CD24, C1QC, CNOT9, PROK2, CD52, S100A9, GXYLT1, RBMXL1, TRANK1, CES1, FBXO48, UVSSA, SAXO6, SETBP1, ZNF484, FAM76B, RGCC, SLC38A12, IL33R, ZNF117, VMO1, ESAM, AREG, KIR2DL1, TSHZ1, ZBTB38, CD55, ABHD2, PHF7, MTMR11, KIAA1328, ZNF518A, KRT7, NBAS, RPAP1, DENND1A, ISLR, LIPE

Column: pcbi.1010761.s009.xlsx-Epi_GEMs-V4824
Genes (39): HPGD, CSAD, POLR2J2, NOSTRIN, PRXL2A, POU2F1, ZBTB25, RINL, FOXO1, PPP2R2B, TSC1, TTBK2, SIGLEC5, SUZ12, WDR37, PLCG1, FAAP100, SDC1, ZFP14, RB1, STX3, SNX20, DAPK2, MAN2A2, NOL9, CCR7, RUFY2, VAV3, PREX1, APOD, MAML2, IDO1, NBPF15, S100A2, CX3CR1, ZNF585A, ZXDC, ZNF786, ZNF117

Column: pcbi.1010761.s009.xlsx-Epi_GEMs-V4825
Genes (43): AARSD1, STK36, JADE2, C1QB, TMEM200A, ZNF665, MAP3K7CL, PEX26, PPWD1, HELLS, CYB561D1, TMEM91, CTTN, NINL, DIP2A, ABHD17A, ITFG2, PCED1A, CCDC18, PRDM15, ZNF333, GIMAP8, ACBD4, PRSS23, ANKRD36B, MROH1, IGSF22, MMP25, ZNF292, KLF2, SLC7A5, CACNA2D4, PCED1B, TUBB2B, MFAP5, AKR1B10, ZNF865, ALDOC, DIPK2A, BLNK, CAPS, RAD1, ST3GAL6

Column: pcbi.1010761.s009.xlsx-Epi_GEMs-V4826
Genes (40): RHBDD1, SPON1, ZNF638, CYBB, ADRB2, ZNF160, TPCN1, APOC1, C12orf75, HMOX1, TOX, ZBTB21, LYZ, EGFL6, SIK3, FIBIN, ZHX3, USP20, SGK3, MFAP4, CHRNB1, RCBTB2, ZNF426, RNF214, IFIT2, TBX21, NTHL1, ST3GAL1, RFX3, CHST15, NBPF11, RPA1, SLC11A1, BATF, HACD4, ADAM12, CMTM4, C3orf62, MNMIP1, FAM228B

Column: pcbi.1010761.s009.xlsx-Epi_GEMs-V4827
Genes (43): AGR2, KCNK12, CEP85L, TNRC6C, TXK, CPEB3, SERPINB8, CDK19, KIAA0319L, HEXIM1, PMEPA1, CCSAP, MRI1, ZNF273, SH2D3A, KRT5, RHBDD1, ARHGEF2, POGK, PPBP, MYLK, TTC9, TCTA, CEP135, TET3, FAM184A, PAFAH2, TRIB1, BCO2, TLE1, DENND6A, SYP, FHOD1, MYBL1, HIC2, ARHGAP24, LIPT2, PPP2R2B, LPIN2, ACACB, SETDB2, MAP3K5, LAX1

Column: pcbi.1010761.s009.xlsx-Epi_GEMs-V4828
Genes (43): CYTL1, NBEAL2, FILIP1L, LYNX1, ZCCHC24, TFPI, TSHZ1, RUBCNL, CH25H, MED26, C1QTNF3, DENND1B, FHL1, ZSCAN5A, GALNT6, AP3M2, REV3L, PRDM15, CCR7, ALS2, SHLD2, CBX7, PEX39, SLC6A16, ZNF680, G0S2, QPCT, EID2B, MED16, UNC119, AGR2, ENDOV, ALG12, NDST2, FUT4, RGCC, TUBB, C17orf67, CAV1, CEP135, IFITM10, CENPB, PTBP2

Column: pcbi.1010761.s009.xlsx-Epi_GEMs-V4829
Genes (47): IL4R, DSE, BRWD3, ZDHHC7, NIBAN2, MMP10, MOB1B, FGF7, MAPDA, RIC3, TBC1D9, NOTCH2, RFTN1, USP7, PHF7, ZNF134, BCAS1, GABARAP, ZBTB49, TRIM8, TAPT1, RASGRP1, GLCCI1, RNF19B, TGM1, ITGA9, HBA1, PRRT3, SIDT2, POLL, BACH1, OAS2, SCX, THBS2, CRIP2, DUSP5, IFFO1, PLCB2, ZNF557, SCLT1, SP3, SH2D3C, HSF4, TUBA1A, RNASE7, ZNF551, ATP2A3

Column: pcbi.1010761.s009.xlsx-Epi_GEMs-V4830
Genes (43): ZNF316, TNS2, QTGAL, SUCO, NDOR1, ASCL2, RNF135, NAA30, KICS2, ETV7, GSTA1, ABCG1, FCRL6, MAN2B1, MPZ, TIMP3, SH3BP2, LZTR1, PLAAT2, ZNF761, CYB561D2, COL4A2, PDE4DIP, MANBA, SLAMF1, FCSK, SELP, EML2, TET3, SLC6A14, SIGLEC14, RNF41, MDC1, RRAGB, AKT3, ITGB6, PIGB, CTDSPL2, PTGDR, CEP170, NPIPB15, HEATR5B, DDHD2

Column: pcbi.1010761.s009.xlsx-Epi_GEMs-V4831
Genes (45): FGFBP2, ABCA7, KIF13B, METTL3, TRAPPC10, C1QB, FAM199X, CD200R1, FUT4, GPR15LG, SLC2A13, TMOD2, MTMR10, HSPA6, PRR14L, MMP12, TBC1D19, RAP1GDS1, YJU2B, TSC1, CCSAP, SPIN2B, ANGPT2, PHC3, ITGA5, RGS3, BIRC3, PNPLA8, CD79A, NCF2, TTC16, CASS4, ADGRF1, PBXIP1, NOMO1, SUPT3H, LPL, HIPK1, TNFSF13B, IGFLR1, ZNF845, TBX1, APPL1, DPEP2, IKBKB

Column: pcbi.1010761.s009.xlsx-Epi_GEMs-V4832
Genes (44): SESN3, RELCH, CPQ, STEAP4, DGKQ, HDAC9, MDFIC, EZH1, SH2D1A, ARHGEF40, TBCD, AP1M1, CD83, EGR2, DUOXA2, S1PR1, GRAMD4, FXYD6, NEK9, SPMIP4, NKAPD1, MYLIP, FLVCR2, PPP1R3F, TBC1D9, ARID3A, PLCB1, FBN1, PAXIP1, DHRS3, NOMO1, PTGS1, ZNF225, ARHGAP29, SORBS2, SPOCK2, CPM, TREM1, UBXN2B, ZNF865, ZNF329, NEK5, RNF144B, DUSP22

Column: pcbi.1010761.s009.xlsx-Epi_GEMs-V4833
Genes (44): NBPF19, KIR2DL3, CCDC136, SENP1, NHLRC4, WDFY1, JAK2, PPM1N, RGS5, CADM1, PPIF, MFSD11, ALDH1A1, CIDEB, BDP1, FAM110A, PPP6R2, NEO1, ZNF251, RGL4, FCRL6, PTPRS, NAIP, CD8B, HEXD, FMOD, SH2B1, AHR, BTN3A1, ACCS, GMEB1, NFAT5, RIPK3, CPEB3, CLEC4C, HDIP1, ALOX5, IVL, ZNF514, CD86, SLK, ZNF451, SZT2, FAABTP

Column: pcbi.1010761.s009.xlsx-Epi_GEMs-V4834
Genes (44): ZBTB26, RPAP1, N4BP3, PIGM, IL21R, CHORDC1, PIKFYVE, DCAF1, OSGIN2, PDGFRL, BEX5, SOWAHD, CLN3, APAF1, TUBB, ZNF502, SLFN12L, AMT, IL6ST, LDLR, NQO1, FAM177B, CENPL, TMLHE, NBPF19, ZBTB40, FRAT1, ZIK1, KLHL8, FAM174B, CHMP6, HYCC1, FGD2, TIPE1, TRIM4, ZNF18, PRSS27, FUOM, CIC, THEMIS, KAT7, ARL11, MEST, CARD11

Column: pcbi.1010761.s009.xlsx-Epi_GEMs-V4835
Genes (44): TNFRSF1B, ABHD14A, COG1, BOD1L1, VSIG4, NDOR1, ARPIN, ZNF180, B3GNT7, ZNF568, PROCA1, TSHZ2, GCLC, PKIG, ITPKB, TDO2, TMEM106A, GABARAP, CSTF2T, SLC51A, CLCN7, EML2, CCR6, CCDC88B, FLOT2, CCP110, TTC21A, RTKN2, IFITM1, SAXO6, LRRC26, C1QA, MS4A1, DIABLO, MINDY1, COL5A1, MCM3AP, TXN, NRG1, SCT, PRCP, ZMIZ1, KLHL17, TSGA10

Column: pcbi.1010761.s009.xlsx-Epi_GEMs-V4836
Genes (45): ZMYND8, BATF, CALHM2, PNPT1, ZMYM6, NR2F1, ZNF567, ZNF324, CAMK1, CLDN11, SNX30, ZNF703, SGF29, PTGES, CCDC88B, LPAR2, SMIM1, RBM34, NBAS, WDR76, CDK6, ARHGAP26, MAN2A1, BICDL1, SLFN12L, RABL2B, LRRC14, USPL1, FOXP4, ERO1B, ZNF80, ACVRL1, CCDC71L, CSF2, SAMD4B, ABCA1, CD160, REXO1, SLC16A10, RABGAP1, APOL3, FBLN2, UPP1, ADH7, TMCC3

Column: pcbi.1010761.s009.xlsx-Epi_GEMs-V4837
Genes (33): ZNF155, GDPD5, L1TD1, PTGDR, HCFC1, TRIM59, DDX19A, YY2, LTBP4, PFN2, TCEANC2, GABPB2, RNF216, ERP27, IGFBP5, BICRAL, IKZF4, PYGO2, DLG1, F2R, UVSSA, MEFV, PGM2L1, APOBEC3H, SIGLEC10, TCP11L2, NIN, PHF8, CUX1, SLFN12, ABHD10, DXO, LMNA

Column: pcbi.1010761.s009.xlsx-Epi_GEMs-V4838
Genes (40): NOMO3, NPHP3, CDKN1C, ADPRH, ARID2, CYTH3, LOXL1, TTC9, SSBP2, MALL, NAA30, RFX2, BLVRB, LCE3D, ACP3, FURIN, MAP3K10, OSBPL5, TTC13, PRKCQ, USP36, RGP1, PRKACB, HSPH1, SMAD4, ZNF320, PLA2G7, WDFY3, GPHRB, ABHD15, ATP6V0A2, GIMAP6, NUDT19, DUSP6, CLSTN1, LPIN2, CLCA4, GSDMB, IRS2, AKR1C1

Column: pcbi.1010761.s009.xlsx-Epi_GEMs-V4839
Genes (41): ENPP4, FOLR2, CDC42EP4, CSF1, TMT1A, NAIP, CNST, KIAA0825, ZNF786, MITF, EXOC8, GAB2, CARD11, CNBD2, RNF113A, VPS9D1, EDEM1, KIF13B, RRAD, RHOJ, DUSP16, LMTK3, ZGLP1, VAMP4, GRK5, ERN1, KRT16, ITGB2, ZNF780A, ZNF394, CKAP2, C20orf204, PLCE1, PLVAP, CXXC1, MYBL2, TMEM71, CD302, INKA2, TMEM33, GREM1

Column: pcbi.1010761.s009.xlsx-Epi_GEMs-V4840
Genes (38): HERC5, CD8A, SGTB, ACTL8, ACKR3, FGD3, MCPH1, SYNPO2, SPATA20, ZNF8, GALK2, BLNK, ZNF570, BLTP2, TRUB1, SUMO4, DENND2C, MRC1, NCOA6, SNAI1, ZNF841, SIMC1, FOSL2, LYAR, ABCB7, PITX1, EPG5, MB, OLFM2, MXRA8, ARMC7, IDE, SLC2A13, CCND1, CCL17, BCL9L, GPR155, MTMR10

Column: pcbi.1010761.s009.xlsx-Epi_GEMs-V4841
Genes (40): RHBDD1, ZNF26, TNFRSF11B, CHORDC1, C12orf42, RABGAP1, RAP1GAP2, ITM2C, DENND1A, CD226, EPS15L1, PADI2, PATL2, TRAPPC8, RETREG1, BRPF3, ZHX3, USP25, HEATR1, LPCAT1, ANKRD36B, KRT80, RND1, ACP3, NOL9, SGF29, MKI67, PPP1R12B, HUS1B, NINL, TRIB1, GK, TEPSIN, APOE, ARSG, RIN2, FUT4, ITGA5, DOP1B, PPFIBP1

Column: pcbi.1010761.s009.xlsx-Epi_GEMs-V4842
Genes (42): SPIN4, COG1, WARS1, SLC18B1, G2E3, SPMIP8, PDE7A, VPS26B, PLCXD1, ZFYVE27, PPP1R9B, DENND6B, ATF7IP, S100P, FCF1, AFAP1L2, MMS22L, TACC3, CAVIN1, PIGM, BCOR, CPLX1, ARL8A, ITGA10, CDKAL1, MLC1, ACACB, CXCL14, ZNF230, THSD1, PLEKHO2, ASPN, LILRB2, STRBP, RFX7, PYGO2, DCAF5, SNN, FAM174B, FAM24B, ATP8B2, ACP5

Column: pcbi.1010761.s009.xlsx-Epi_GEMs-V4843
Genes (43): FOXJ3, KIF21A, ZFYVE16, DENND11, KCNMA1, RNASE2, TRIB1, CLEC11A, ZNF862, SLN, WWC3, NCALD, LTC4S, PPP1R14B, FHOD1, LOXL1, TRIM4, HGSNAT, IREB2, GAB2, FOXN2, ENO3, NBPF14, ADGRE2, PPP6R1, ZNF385A, STIM1, PRKAG2, QRSL1, DNMT3A, INTS15, FCHO1, TKTL1, SPATA6, ATP6V0A2, FBXO32, GRK5, CNNM2, MPZL2, SLC10A7, CRIP2, WDR89, CARD11

Column: pcbi.1010761.s009.xlsx-Epi_GEMs-V4844
Genes (44): TMEM176B, JAG2, RETREG1, G0S2, ZNF281, ENO3, ZNF14, PROK2, SERPINE2, SIN3B, MICAL1, LMOD3, FAABTP, SPTSSB, DBF4, RFNG, GAS7, ZNF417, MCAM, APOM, FNDC1, PCNX2, TMEM62, SRGAP3, FGD4, ITPRIP, SRGAP2C, POFUT2, OSM, GDPGP1, GRB10, LYZ, PHKA2, SYNJ1, XRRA1, GPM6B, SIN3A, THAP2, CNST, ELAPOR1, PARP6, CCL4, IL21R, MAML3

Column: pcbi.1010761.s009.xlsx-Epi_GEMs-V4845
Genes (43): PAN3, DGCR8, C2orf76, ESM1, MAVS, NEK9, IL12RB1, TUBB2A, PTCH2, RNASE1, SLC25A45, MBD2, SELE, SYNPO2, STK26, ERN1, MAGIX, P2RY11, NUP210, KLHDC7B, MYLK, SDC1, LRRC17, XYLT1, TP53INP2, LGALS3, NLRP3, H4C5, CSTA, USP49, YBX3, SIRT1, ERO1A, MILR1, TRIM33, TRAPPC10, MAL2, DIP2A, FRMD3, LGALS3BP, SIRPA, CRTC1, EPS15L1

Column: pcbi.1010761.s009.xlsx-Epi_GEMs-V4846
Genes (46): DNAAF9, DHX34, NSUN6, KLHL20, KRT16, FAM3D, ETV2, PPP1R3B, CAMTA2, SAP25, LIMD1, TSHZ1, FHL3, ZFYVE26, PATJ, CCL4, NBL1, CCL5, KCTD21, NBPF11, DOCK10, MMP23B, IRF8, ABHD2, ANKRD36, MYO5A, QPCT, FANCB, CCL3, ADAM28, ZDHHC20, STMN1, SULT2B1, ABCA1, KRT81, CTDP1, ASNSD1, CYB5D1, FGFR1, PCYT2, PROX1, ZNF570, ADGRF1, EHMT1, TNIP3, CLOCK

Column: pcbi.1010761.s009.xlsx-Epi_GEMs-V4847
Genes (43): PGBD4, HCK, SUGCT, HEATR1, FXYD2, RASA4, ERCC5, CPEB2, ZNF502, ZNF829, SFN, SLC38A7, FCRL1, TLR1, LHPP, GLMN, NRP2, SGSM2, TUBB6, IL17RB, VPS13B, CREB5, DUS2, PRDM1, SOBP, NBPF3, ZNF525, SDE2, MTMR10, RHCG, CLCA4, PRR12, GIGYF1, NLRC5, C2orf69, LYNX1, MRE11, ALS2, TNFAIP6, ERO1B, CD8A, USP51, GCNT1

Column: pcbi.1010761.s009.xlsx-Epi_GEMs-V4848
Genes (41): MPV17L, TMSB15B, AURKB, TUBB, STS, CAPN3, HSPH1, ZNF577, KLF16, RRAGD, MTERF1, ZNF507, ACKR4, CAPG, KRT14, LST1, USP25, AKR1C2, PURA, SMCO4, ZNF891, PREX1, THSD1, IPO8, NR2F1, TIMP2, FCN1, PHKG2, CEACAM1, TCF7, SH2B2, GSDMB, SMKR1, SOAT1, ARAP3, ETNK1, ARMCX3, KIAA2013, MLH3, FRMD3, AP5Z1
